Paper: PMC6396411 (part 1 of 3)
Source: Rummagene, which extracts columns of genes from supplementary tables. Genes are given as human symbols even where the study used another organism, and not in the table's order.

Column: supp_gr.234948.118_Supplemental_Table_S6.xlsx-SNVs-Unnamed_6
Caption: Supplemental Material
Genes (136): SLC9A2 CSMD3 HOXA9 ANAPC1 HOXD11 NOTCH1 AKT3 ATP8A2 EIF3A KDM3B RNFT1 P2RY11 NSD2 MUC3A DGKH CTNNA2 MTHFD1 PPAN-P2RY11 OR10J5 CNTN5 PKD2L1 DCAF13 KAT6A SOX6 PLCL2 OR8U8 TRIM17 TDO2 KL VWF FER1L6 POU2AF2 DCLRE1A SNAI2 TMTC2 TTLL12 VCL INSM2 ADGRL2 GRM5 ROS1 RAB26 NOC4L CHD5 CEP290 MUC5AC ABCA13 SEC22B LAMB4 PKLR BRDT TTN CASZ1 CFP PLPPR4 GLYR1 CDH2 CELSR1 RAPGEF1 LOC102724428 SYN2 OTOGL CIC BRSK2 GOT2 CARMIL2 PCDHB1 OSBPL11 ARL8A DUS1L TEX15 SLC36A4 DCC ELMO1 KRTAP20-2 N4BP2L2 HTT ACADL OR8U1 ANKRD31 MBD2 C2CD4A FRMD4B ZNF608 ZNF594 KCNJ12 ZNF599 ADAMTS15 LYST PLXNA4 TSR2 MFSD12 GPSM1 SHC2 ADGRL4 DSCAM MAP2K3 SPATA16 RARB NT5C1A STK10 OR4C3 TSPOAP1 DOLK SYT2 TLR9 ZNF710 PCDHAC2 CTPS1 PCLO SNX19 OR9G9 BAZ2B UBL7 PDE1A CDON WSCD1 VCX2 OR4C45 ITGAM SLC35A5 GOLGA4 EPAS1 OR9G1 NFIX ZFHX3 ISL1 PBK SIK1 CRBN HGS NHLH1 TIAM1 PDYN RBFOX2 KCNJ18

Column: supp_gr.234948.118_Supplemental_Table_S6.xlsx-Indels-Unnamed_6
Caption: Supplemental Material
Genes (39): RABEP1 SLAIN1 RP1L1 NADK GOLGA6L2 DCP1B PSMA2 KCNJ18 USF3 UNC13B CTBP2 TEX13A MMP12 FADS6 MEOX2 SENP3 KCNN3 FOXK1 USP15 MPRIP MBD2 ERICH6 RAB11FIP5 KCNJ12 LNP1 HTT AGK DACH1 PIK3AP1 MUC4 LURAP1L CHRNA3 COBLL1 CFAP251 MADCAM1 BHLHE22 TPTE TRIM64B TP53

Column: supp_gr.234948.118_Supplemental_Table_S12.xlsx-Rep1_False_Positive_ASE-Unnamed_11
Caption: Supplemental Material
Genes (1850): MRS2 CHEK1 PSMD13 HDGFL2 MAN2A1 ASPSCR1 EGLN1 VSIG10L ARPC3 MAN2B2 LRP5 ARFGEF2 SMARCAD1 FBH1 PLIN3 MYL4 PGAP6 WDR24 CD2AP AP3B1 MED24 GRK4 SERGEF DNTTIP2 MCIDAS DUSP1 PRKCB THEM4 IK USP36 CEBPZ POLR2D ABL2 TMEM135 UIMC1 ANKLE2 GPT2 DCPS BICD1 LPGAT1 SS18 USF2 SPPL2B ZNF215 ZDHHC17 RRM1 PPARD UTP6 SLC12A6 PRSS53 SERINC1 NDUFAF4 PMM2 TAF1C LYSMD3 RMND5A LAMB3 GOLGA3 GINS4 SRP72 PSMC3IP CCNB1 SLC30A6 EIF3F ARID3A ZNF77 ZFP30 TM2D3 EIF2D ARAP1 SPRED1 PPIL1 ISOC2 NAV1 SOCS7 HMG20B CRTC2 TFPT NAA25 DHTKD1 COP1 TOLLIP RECQL4 CAD REXO2 QDPR UBA6 ACTR2 ADAMTSL4 MYO9B HARS2 AKT1S1 NAA40 NR2F6 NAT10 RASSF5 ABCA7 HMMR CERT1 FOXP4 DDR2 ZNF850 TMEM41B BABAM1 HPCAL1 AKAP8 AP2S1 ZNF687 PTPN1 BRAT1 DRC8 RPS21 IL23R HGS PCM1 ZNF263 APRT SLC60A2 TNRC18 DCXR RNF138 ALKBH3 ZNF696 CC2D1A IER5 TUBD1 TNPO1 AGAP3 RNPS1 NUDCD1 H2AC6 ST8SIA6 SNRPF WDR35 CCAR2 NDUFA3 EXOC4 DNAH8 ZNF91 CHST10 TACC3 RAB2A SRFBP1 LAPTM4B ATG5 MMD ANKRD40 MAPK15 CAT ST6GALNAC1 IQGAP3 ZNF431 SLC5A6 ZNF529 MAP4K3 UBE3C PANK3 TMEM147 CORO1C KIAA0232 RAB3GAP2 CRACR2B MAPRE2 CCDC57 TNFRSF10B CKAP5 SEPSECS TTK BRIP1 SELENOI IL18R1 MEF2A CSNK2A2 MOGS ZMYND8 RFWD3 SMG7 NCOA1 EXO1 TNPO3 PPP1R3B RIDA DMWD VPS9D1 NSRP1 DOCK7 ZMIZ2 DUSP10 COPB2 DOCK2 STARD3NL RHOBTB3 ARHGAP35 STX16 KLHL8 CDC123 PTRH2 SSX2IP EIF3J ZNF429 HYOU1 CBR4 CILK1 HDAC7 MAFG SF1 NSD1 WIPI2 C2CD3 ACBD3 TOR1AIP2 SNAI1 CDC7 ASCC3 GNPDA2 MRC2 EDEM3 RRP8 HOXB8 NADSYN1 MVD EMC4 CASP6 IVD TMEM165 PBXIP1 ATP5MC2 DDX56 TAF4B PSME3IP1 ITSN2 KLHL7 ZNF493 NUDT12 RPL19 GPATCH8 CXXC5 BFAR SEL1L3 FAM76B SYMPK BCKDHB NPHP4 PUS7 PLA2G4A SUGP2 LSM4 IBTK PGLS ZNF195 PCSK7 PRKCSH RAC1 DUSP11 BNIP3L PANX1 HNRNPDL ZNF385A JPT1 KAT8 MIER2 TARS2 PPP6R1 MDM2 ADGRE2 NACA UCK2 DGKZ NSUN6 SPRED2 QPCTL PGAP2 VEGFA C1orf52 ZNF496 SDHAF4 SPPL3 WHAMM AIMP1 ZNF641 MAD1L1 INO80 YIPF5 CYFIP1 UBR3 CABLES2 RPL27A DEF8 ALKBH7 PPAT DNAJC5 MAP2K7 BAX PWP1 SCAMP2 ZFPM1 ATRAID MCFD2 SYDE2 TSNARE1 DCAF8 ERI2 EXPH5 DPP9 SLC25A23 NPM1 TIMELESS SPAG1 MRPL34 FAM20B RARS1 TXNL4B FEM1A ARFIP2 CTTN USP1 CCNY BBS2 ENTPD4 EIF2S2 LRRC59 PI4K2B LIN9 ERO1B NEDD4 CREB3L4 NFIC VCF1 SH2D2A RREB1 ENGASE ATF6 ARHGAP12 UBE2Z PFKFB3 MAPK14 ZNF592 SLC18B1 SFXN5 ZNF473 FAM114A1 STRADA C8orf33 TMEM106C FHIP1B CYB561 CELF1 MSH2 MSANTD4 PEX6 APBB3 EXOC2 YME1L1 POLE HSD3B7 SLC39A6 ETFB PAK4 SOCS5 DUS1L NDUFAF1 ZFP41 SNRNP70 ODC1 SYNRG KLK1 CTSC RPL8 NOS3 AFF1 DTWD2 ORC4 LARS1 ZFP36L2 PGM2 VPS26B LMNA HARS1 GYS1 TPGS2 MPV17L2 TMPO PLRG1 KLHL42 MED26 RO60 ELAVL1 CRPPA AGBL5 SLC25A44 LARP4B USP30 TIPE1 FAAP100 NELFCD IDUA STRIP2 SCARB1 ZNF567 NEK2 RGS5 BLVRB SFSWAP CELF5 RPL9 AARS1 PCMTD1 LIN7C RBM19 XYLT2 N4BP2 UBN2 DESI2 CDAN1 GYPC GALNT2 ACTG1 PFKM ARL6IP1 FDFT1 TALDO1 C2CD2L PTGER3 SMARCA4 VWDE IL18 OBSCN FANCL PPP3R1 RPL30 EIF1AD CERS2 CELF6 FZR1 ADD2 IARS2 IGHMBP2 SUN1 GEMIN5 NRF1 DOT1L MTNAP1 TADA2B MAN2C1 TMEM98 RAB35 RPL7L1 MYDGF ZNF76 INTS4 WDR18 SEC16A SRP19 CASP3 NPRL3 COMMD7 CHCHD7 AGO4 INPP4A TRAPPC8 SNRPE MCAM GARRE1 NFXL1 SPTA1 CENPH MRFAP1 ARSB NEK1 C6orf89 HIBADH ELL2 MTMR4 COMMD5 C15orf40 STC2 ZNF678 CTU2 LAMA5 GNPAT GTF2IRD1 YWHAZ SNRPC DHX38 NCR3LG1 TUBE1 LNPEP RALY ZNF93 TRIM58 HEATR6 CARD8 UQCC1 SMG1 ZNF623 ZC3HC1 NEIL3 ANKRD49 LEMD2 GPR108 CCDC167 ZNF681 RNF32 TMPRSS9 HERC2 MCM10 ANKRD11 SHKBP1 NMT1 BOD1 LAMTOR3 MYO1D IVNS1ABP TMEM94 TMEM167A CCND1 BCAR1 REXO1 C6orf62 PPTC7 RSF1 GABPB2 THAP6 POGLUT3 LIPT2 ACSS2 HIGD1B FSCN1 MTCH1 SOCS3 U2AF2 ARF3 ZFAND3 TUSC3 GIPC1 CNPY3 NUDT19 WASL MRPL10 CD59 RPAP1 PARP16 METTL22 SAYSD1 TESC PKLR KLF1 COX7A2L HSP90AB1 TBX18 RAD9A DDX6 IBA57 ERI1 MRPL42 ETNK1 PTPRH ARFGAP2 PLCB2 DKKL1 FASN RPL18 CHSY1 IL16 DCAF16 CARHSP1 ULK1 PIDD1 DYRK3 TIRAP POLR1C SPAG9 CEP57 HSPA8 CPED1 TPMT SLC25A16 RNF34 CHD6 HERPUD1 GLRX2 PEX12 NSD2 UTP25 NCOA7 NFATC3 JUP TPD52L2 ZBTB44 RNF146 MYSM1 ACTR5 HELZ2 SIPA1 ADAT2 SLC35B2 ZNF277 KDM4B NCOR2 RABIF ZFYVE28 PRKAR1B ARID4B SLC30A7 LANCL2 HIKESHI ACER3 KNOP1 STK11 SMYD5 LSM6 ZNF217 CD151 GFM2 KCNK2 JARID2 SLC25A42 FAAP24 AGGF1 FOXK1 DIMT1 HINT3 RBM27 GSPT1 GPS1 RBL2 MEIOB NUP93 TNN ZNF480 POLG2 NTRK1 ACLY PABPC1 PPP4R3B RIPK2 PHRF1 KANSL2 ALG9 TACC1 FBXO21 RMI2 WDR1 C19orf73 CHMP6 YIPF3 ZCCHC4 C11orf24 CFHR4 PTBP1 SEC31A CCDC136 NOL4L PUS7L KIFC3 ZNF611 CNIH4 ZNF24 RNFT1 DCLRE1C SNX27 ICE2 SERINC5 ZFTRAF1 OSBPL5 BSG LIN28B POLR3D GNS UQCC2 TATDN3 SNRPD2 SYCP2L SPINDOC TMCO6 SC5D HNRNPH1 HIPK3 TRMT10A RNF130 SH2D1B CLPTM1 KIAA0513 KLHDC10 ERCC4 NUP210 XPOT TM7SF3 TAF8 SNX17 BPNT2 CLCN3 ATXN1L EEF2 FTSJ3 CCDC69 USP15 ITCH OCIAD1 NUCB1 FXYD5 ZNF444 SMC6 MYO6 HACD3 SLC7A11 ELMO2 SCRIB SLC41A1 C19orf12 MYB COA1 ARL5B BTN2A2 IMPDH1 ASH1L DCTN5 DMXL1 HNRNPA1 ABCF2 DDX28 SLC8B1 CDK4 TAF1B KDM3A PLCB3 TRAPPC12 FBXO3 ZNHIT6 TRIM38 SART1 COQ7 LSR DUSP22 GLIPR1 CYP2R1 PSMD3 NQO2 CIB1 SEC14L1 PRRC1 TMEM218 IPO11 DYRK2 CPSF6 PSMB3 TARBP1 CERS5 KRI1 PIP5K1C AFDN ANKRD13A ZNF226 LMBR1 GP6 GOPC NOSIP INTS10 RNF166 NIBAN1 MTHFSD NUDT21 MTR PELI1 WT1 CBFA2T3 STXBP2 ZNF251 ZNF579 DPAGT1 UNC50 PTS RTCA DMPK UBXN6 UTP15 ZNF512 KHSRP PRMT7 BIN3 CDC42EP4 CYB5B PLCG1 UBA2 SNRPG GMNN ARHGAP1 AHI1 NBPF1 PSMA1 BIRC6 SLC38A10 CDKAL1 TRAF7 NEIL1 GTF2H1 RNF114 SCAMP4 ADCY3 GAB2 NUDCD3 ZBTB7B STT3A BTNL9 ILF3 IER2 SLC39A14 GPR158 BLZF1 ZFP1 PGAM5 DAGLB RCSD1 GOLGA8A POFUT1 FBXO8 ITGB1 AMBRA1 TMEM101 BAK1 USB1 GRPEL2 STRN NUP107 VEZT ELP3 CNOT6 CD46 WASF1 ZNF260 TAOK1 UGGT1 PRPF31 ABHD2 ZNF710 KIF5A DTNBP1 S100P ATF3 SIMC1 NR1H2 MSI2 DCP2 BYSL TYW2 MDH1 GID8 POT1 TCFL5 HOXB9 DLC1 GAREM2 RIT1 PHF14 DHX35 CCND3 UCKL1 TPCN2 USP10 TMEM127 TPM4 FBXO31 NAA38 AKAP1 MDM4 RAB29 ZNF14 TNFAIP8 GPAT4 DYNLL1 E2F3 ATP6V0A2 FOXK2 ISYNA1 CKAP2L PET100 NUP214 YPEL5 MFSD12 SMAD5 USP34 RPS11 MGST2 CPNE3 UHRF1 REEP5 HOXB3 ERAP1 BTG1 ADTRP RADIL HSDL1 ARPP19 WDR43 DDX5 GXYLT1 DRC4 ANKRD46 CIAO1 NDUFA2 USP3 ITGB3BP PRRC2C ZUP1 CADM4 ISOC1 FOSL1 BANP PPIP5K2 HNRNPM NDUFB9 COQ8B SLC25A37 SSR1 CDC34 SMARCA5 EED RPS13 GNAS THOC1 CR1L NR2F2 UBE2T RPS9 PKN1 POLR3G WDR59 TGS1 NDUFC1 NUP153 CRY1 OCEL1 LTO1 ZNF320 CHORDC1 PKN2 RPS23 STIM1 MAP1LC3B TSPAN13 ANKIB1 TET2 TEX261 FLVCR1 GALNTL6 EHBP1L1 CBLL1 ZNF43 SRPRA FRS3 TTC27 IKBKE LRRC57 SLC37A4 PSMB4 UQCC6 ADM5 STX7 RECQL5 SNF8 ZNF701 AHNAK RBM14-RBM4 CTSZ TMUB2 KANSL3 TPM3 RPS5 NAGK NCAM2 PTBP2 ADCY10 ABHD17A COA5 DNAJB14 ATXN7L3B SERPINB6 MRGBP ICAM5 EML3 CEP350 QRSL1 RBBP5 ATXN7L3 RPRD2 PTPRS RNF10 METTL15 CARS1 FASTK TRIM25 SF3B3 MINDY3 VPS29 SNX19 UBN1 CRAMP1 SART3 CCT3 RAPGEF6 DNAJC27 ADGRV1 FUS CCDC137 SLC7A6 EML4 ZNF100 TAF10 MICALL2 CALCOCO2 KATNIP TNFSF9 ZNF708 MAU2 TMEM68 MARK2 SAR1B ZNF45 GDE1 ERCC1 QTGAL SIX5 DDX23 POLR3K TRAPPC11 BTBD1 MBTPS1 DGKQ ATAD2B LDLR SACK1D SLC15A4 AKIP1 TMEM263 MESD NDUFS7 ZNF507 MTRES1 CNOT1 SH3GL1 PC RUFY1 DAAM2 VDAC1 NDUFV1 VMAC ZNF561 NT5C3B MMADHC CENPL CHLSN TMEM209 EPHX1 FBXO46 SOAT1 PPARGC1B RPUSD4 ZNF346 ZNF512B HROB R3HDM4 LONP1 RPS6KB2 ZDHHC7 PRDM4 COG1 MED16 MPV17 CA8 NCAPH ECHDC1 ARV1 ZNF770 ZNF184 STRN4 SMPD3 CREG1 PIGK SYNGR2 INTS9 PPP1R12B GATD1 CENPF SCG3 E2F8 RTF1 ZBTB37 LONRF2 NCOA3 MSH6 ZBTB41 ZRANB2 SNX1 PCSK9 SMARCE1 ACACA DPY19L3 NOL11 CMIP USP33 NECAB1 MXD4 EVI5 ANTXR2 SMIM29 CYBA RNF126 JRK SRSF7 KRR1 RAVER1 SBNO2 NOL7 OPN3 PNISR MAP3K8 SRSF11 PDXDC1 WWC2 YTHDF1 C20orf203 KAT6A DCUN1D5 STX6 ADPGK TAF15 ARAP3 GUK1 MRPS10 PRKAB2 CASS4 DHX37 CTBP1 TICRR PPME1 PRX ATF1 SPRTN HELZ RAD17 YEATS4 FBRSL1 NCKAP1L TNFRSF12A LMBRD1 GCN1 BAD GMEB2 TPP1 CAPG HMGCR OGFOD3 BLVRA RAB11FIP1 PCP2 CDC23 TMEM14C GUF1 SPHK1 EIF2AK1 SNAP47 KNSTRN MEAK7 TMEM186 GRB10 IL18RAP FEZ2 NUP42 BAHCC1 RBM12B COPG2 PREP RNF141 RNMT CCT2 SPDYC FDPS KISS1R ALMS1 SLC22A4 H4C8 LYL1 HNRNPA2B1 CNST TTC32 ILRUN SGMS1 AP1M1 ZNF146 ARHGAP45 USP48 DDX18 SLC35F6 HAPSTR1 SNRNP25 H3-3B MED20 DPH5 CLCN7 MAP4K4 TCHP GGPS1 SLC36A1 TMEM175 ZNF254 FCHSD1 SNX29 BCAT1 PTER CCDC32 TMEM86B PIEZO1 MAPRE1 ZCCHC10 ZC3HAV1 ZNF646 ACBD5 KRAS DPP8 SCAF11 MRPL23 RPRD1B DUSP12 PPM1G BIRC5 NCLN SLC27A2 SRGAP2 NAP1L4 MTREX SIRT3 ZNF562 SLC35A1 MTF2 SNRNP35 GAK SIL1 TJAP1 INTS12 NUDT5 EEF1D POLG FRS2 GORAB DNAJB6 SLC38A1 LRPAP1 FBXL12 CEP192 CTSB NPLOC4 MCUB HNRNPU MED17 ETV1 NAT14 CHD2 PRKD3 CANT1 INTS7 PRDX6 TIPRL ITPR3 GOLPH3L FANCA DCAF6 NCAPG XPO5 ZC3H3 TRPM4 UCHL5 POLD1 SEPHS1 SHROOM1 CNOT4 VPS13C GANAB B4GALT5 SEC11A CMTM3 CHD1L ITPKC EPS8L2 TM9SF4 PRMT2IP AHCTF1 BBS4 WDR55 MAN2B1 ZNF276 IL40 BLMH RARS2 ZNF638 WDR45B CAPN2 DIDO1 ACBD4 ZNF266 NARS2 TTC31 XRRA1 RUNX1 LETM2 IPO8 MFGE8 INTS2 MKRN3 AGPAT5 POP5 SPRY4 ZNF558 DDX46 IRF3 CAPRIN2 ASAP1 CEP68 ANAPC7 WDCP ADCY7 ROCK2 TMEM123 MRPS14 KAT2A FBL DHCR7 ARHGAP25 RPTOR ATP23 NFIX QSOX1 AP2A2 ENDOD1 TRAPPC4 ASB13 NLRP9 ZNF467 SERPINH1 GIT2 SLC7A6OS RPS3 ZNF160 LETMD1 PTPN7 EIF3G GLYR1 NFAT5 TOR1AIP1 UBTF RASSF3 PSEN2 TESMIN RCCD1 PDCL3 DNMT1 LYAR POLR1B HILPDA DCAKD LAMB1 MMP15 ARPC5 WDR36 ATP2B4 FAR1 ZNF28 L3MBTL3 PSMC5 MRPL4 WWP2 COASY TCERG1 AEN BLTP2 KNTC1 METTL2B MBOAT1 NRIP3 WDR19 PACRGL MBD3 ADAMTS3 PTK2B SNX8 TMEM128 LMNB1 DCTD HIGD2A RNF26 PTOV1 GYPE MRM1 SAFB2 SIK3 ZCCHC17 CA12 POLH GGA3 HK2 CBL RRM2 KYAT3 ITGA2B TIA1 USP45 HSBP1 LIMS1 ATF7 PPP1R12C DENND4B CBX2 HEXB KCNT2 PCYOX1L TSLIG3A PFKFB2 MCUR1 SIRT5 POGZ BKGD PYCR3 PTPN18 CIC RUVBL2 NDUFV2 TIGD5 IMP4 PPDPFL FTO POLA2 RPS16 TTI1 NACC1 ACAD8 ZC3H18 CLK2 ZDHHC5 RPN2 CRLF3 SPATA2L SLC20A1 MDN1 RAB3IL1 USP2 RNF187 RRM2B KIF2A KXD1 SCYL3 EZH2 TBCD ICAM3 ACOT13 FGFR4 DIP2B TSTD3P CD84 EEF2KMT YES1 LMO2 TBC1D22B FAN1 LCP2 PSMB10 RABGAP1L UBR2 TMEM161B CTDSPL2 KSR1 AURKA NT5DC3 MCM9 HSP90B1 SNRPD1 INSIG1 RETREG3 TP53BP2 ZNF319 PEX13 ELP2 PPP1CC CLTC PCYOX1 RAB11B TRMT1L NOL10 CCDC34 URB2 GATC AAGAB MACF1 TRPC4AP TEX14 ZNF629 GSTP1 PGP SH3BP2 PLEKHG2 OXR1 PDE8A TRAP1 WIPI1 HAUS2 RAB11FIP3 BTBD10 COG4 COA6 PSMD12 ZCCHC8 FAM193B RNF149 LLGL2 TIMM44 SLC20A2 LRWD1 PDS5A PPP5C RPS6KA4 ANKRD16 C5orf22 RAB5B C1GALT1 RIOK1 BRME1 ZNF324 CTH EPHX2 ANO9 HERC1 RHAG NPAT USP46 ABRAXAS1 ATM KIF13A EIF3E TJP1 ZC3H11A FGGY USP53 RHOH CPAMD8 MTSS2 PDCD2L FAM178B TRAF6 CDK10 MTG2 ZNF566 ZNF714 TNPO2 ZNF665 HNRNPD PLBD2 SRSF1 ZNF300 TIMM10B KDM2B TTC13 UQCRC2 SAXO6 IMMP2L COLGALT1 KDM7A TENT2 ALDH1A2 PPP1R14A PIGQ OGFR DNAH14 SLC43A3 RPS6KB1 KEL SPAST ZNF335 NXF1 SIN3B HNRNPLL TMEM214 NAGPA NECTIN2 SCAF1 SLC4A2 ARMC6 MNX1 PCGF3 RBM33 GATAD2B NSMCE1 NOB1 KPTN PTPN9 DNAJB12 KIAA1191 ABL1 KCTD20 PPP1R16B DDX11 ERCC3 GDF15 GPI ZNF584 NUBP2 NUDT22 ARF1 SMPD4 SUPT3H VAMP4 NMRAL1 EEA1 DNHD1 FAM220A BRICD5 PIGT MAN1A1 CCT7 SOX7 CCT4 BET1L ZMAT2 IMMP1L FAM78A GTF3C2 BAZ2A SLC25A10 PFKP TPRKB TBC1D31 PRCC ESRRA HMGXB3 WWOX TTC9C AP2A1 BTG3 CAPRIN1 TRA2A ATXN7L1 DYNLL2 MRPL28 NOC4L KDM1A SRSF8 EIF2B4 TELO2 TSEN54 DLD SCYL2 ZNF775 OPLAH SERPINB1 POLK PRPF18 WSCD2 COPE FAF2 REPIN1 KDM3B KLF16 CEP295 FRMD4A HSD17B4 LASP1 CYCS SERBP1 EDARADD SETD1A IRGQ CPT1A KCNN4 RAB11FIP5 PLEC TAF4 RAI14 RSRC2 ANK1 RASA1 CENPA SIRAL1 DGKE ICAM1 KIF18B RAB27A CNEP1R1 F11R SLC1A5 MICAL2 GIT1 EXTL2 SRA1 CFAP161 TMEM63A METTL13 CACYBP MASTL GFPT1 STXBP4 RNF157 GRAMD1A PCBP2 IFRD1 MLXIP KRT8 CASKIN2 DNAJC6 IPO9 MYO18A EIF4G2 ACTN4 CNN2 SNX33 ZNF808 NAALAD2 TFB2M SMUG1 ARHGEF11 PAICS MACROD1 WDR62 ATG13 B4GALNT1 DYNC2I1 LRRC14 DCUN1D4 CNP ZNF83 RNF213 EN1 GRHL1 RNPEP RC3H1 KNL1 SELENOW DSTYK SAMSN1 RIPK1 CAPN15 KLHL12 RNF182 ARMC5 FUBP1 ZNF626 RDM1 IGF2BP1 SENP6 VPS11 NAT9 LEPR ZNF331 SLCO4A1 MAPK8IP3 IKBIP UAP1 HSPA13 SCLT1 USP24 TUBGCP5 RPP38 TDP2 CEBPB IQGAP2 ZNF550 UBE2J1 SLC10A7 ANKRA2 ATP2B1 CDC6 SLC13A3 MFAP3 RAB22A MBTD1 CBX5 FANCI ENPP3 CARD11 PCMTD2 MAEA KMT2C ASRGL1 TSFM SEMA4C TMED5 CD55 KRABD3 LUC7L OSBPL3 ASPM PCF11 OGFOD1 ZFYVE19 CDC50A NSMAF NOTCH1 LHFPL2 MAD2L1BP UTP23 SUPT7L SACK1H SETD6 UVSSA TRMT44 SLC25A4 SERTAD3 PHF20 ESYT2 TMEM129 SOCS2 CRADD TBC1D7 COQ3 RDH13 VPS41 KCNH2 GALNS VPS37A TRIM66 SMYD3 SEH1L SLC39A8 KCNK1 MRPS21 MSH3 DEXI TMA16 THUMPD2 ALPK1 FAM149B1 NUB1 PNO1 PIF1 JMY LARP7 SLC39A3 INCENP PARP12 RAB10 PGS1 ZNF324B TOP1MT ESPL1 ZNF468 TBX19 GLUL AMH RBM28 TCF3 DENND5A CHAF1B REV3L ZNF30

Column: supp_gr.234948.118_Supplemental_Table_S12.xlsx-Rep1_False_Negative_ASE-Gene_Overlap
Caption: Supplemental Material
Genes (1433): ZFP41 ARHGAP35 MYO18A CASS4 TMA16 BRPF3 ATF6 CLDND2 FAM168B UBE2Z MVD STRIP1 SF3B3 CYP2R1 FANCA GOLGA3 VPS35L ZNF43 TMEM38A IST1 MZT2A SARM1 RAPGEF1 AGL CBX4 PPIP5K2 FXYD7 NSL1 SLC38A10 SLC7A6 DDX59 WSB2 EVI5 RIPK1 FAT1 TPCN1 ZNF519 VIM ATF1 ZNF558 PGAP6 ASXL2 LARS1 ZNF808 CFAP161 FUT1 CFH ITPR2 TAF1C BIRC6 RMI2 BTN2A2 WDR55 SPRTN RTF1 SYCE2 KYAT3 STIP1 SLC30A5 ZFPM2 CDC42EP4 ZNF865 REEP5 ZNF217 ELMOD2 KGD4 TAF4 TPM4 SLC39A8 SLC35H1 CEP295 CTCF GADD45A NUMA1 GCFC2 LPGAT1 TGFBR3 RHPN2 ECE1 TIMCC SMAD5 GSE1 ISYNA1 COA5 SART1 ASCC3 FBXO22 CHCHD7 GPI NQO1 HIPK2 XPOT ASRGL1 XPO1 ZNF496 QSOX1 DRC4 SMIM8 LAMTOR3 KIFC3 LYSMD3 SERTAD3 UPF1 UBR2 PPAN-P2RY11 CENPF RPL28 KNSTRN PIGM MAP3K2 XPR1 MAP2K2 DBN1 MED17 KLHDC4 KSR1 RPS23 UTP15 GRPEL2 DGKE TMC5 IPO8 NIPA2 FRMD4A ZNF14 DDX42 AZU1 SACK1H CD2AP SMYD3 VOPP1 RFX7 ECI2 ADGRD1 MAML2 IER2 CAMKK2 RALGAPB EXOSC3 CDK4 PTPRJ NAP1L4 TFCP2 TPX2 UBE2S DHFR SLC30A6 RILPL1 FAM227B DYNLL1 ATP6V1B2 C12orf76 CSNK2A2 RAB11FIP5 PTBP1 EMSY ZNF512B UNC50 APC2 PNPLA2 TBCE CPED1 FDPS SSX2IP PSMD3 PIGQ QDPR SOCS5 PCF11 ZNF395 FOXP4 N4BP1 UQCC6 NAA15 PHB1 SLC35A1 KCNE3 USP36 UVSSA TRIM52 EXOC8 WDR18 SLC25A23 HERPUD2 RUVBL2 CD320 CHSY1 TRIM4 PURB ARHGAP39 GGH TRPC4AP BLCAP PIDD1 VRK3 POLRMT NUP153 CDK13 AP1M1 ARHGEF10 ZFAND2A LIMS1 TRIM21 SEMA4B COPA HPCAL1 ATP2B4 ARIH1 TENT2 LIN28B PGPEP1 NFIC SMAD3 TM2D1 TELO2 ARHGEF2 KDM2B UBLCP1 TMEM186 PIP5K1C RPL9 KDM4B TPMT SNX22 LOC728743 NR2F6 FIZ1 BAIAP2 NR3C1 VPS13C RAB11FIP1 RREB1 TJP1 COLGALT2 ACLY HSPA13 RBM33 HAPSTR1 MMD MFSD11 NMT2 EML4 GLYR1 ELK3 PRUNE1 SRPK1 SLC71A1 SPPL2B LPIN1 SERBP1 ADCY7 C6orf89 PLCB2 ARFGAP2 HBS1L E2F3 NFAT5 ZNF23 ZNF414 NOL10 CHD9 CD84 DEPDC7 SLC15A4 ATG10 RAB22A CSNK1D ABCA7 SEC61A2 SPATA33 XPO5 FEN1 IBA57 CCNY RNF213 SNRPC DARS2 SIRT5 CTU2 NUB1 CEP44 FBXO3 URI1 ADRM1 EIF2B4 CAPRIN2 LDLRAD3 ZNF121 AVIL ASAH1 URB2 CABLES2 ASPM SLC25A10 TBC1D7 MAML1 TAF4B ERI1 GET4 PACRGL LSM14A RAB10 CCDC32 FAM228B DPY19L3 ZNF627 DHX37 RABGGTB RINT1 CCAR2 MEIOB MRPL14 TAGLN2 TOLLIP TMEM87A PCMTD1 PABPC1 RPRD1B DCTD RRM2 CBX3 ABCC10 TPGS2 C11orf58 ZGRF1 PRRC2B LMBR1 NTPCR NFATC2 MDM4 CD55 TSN COA1 MOB3A EXPH5 KIF21B DMWD MBTPS1 KCTD10 CDK17 GALNS INTS8 LYZ CDC42SE1 CSNK1G3 TYK2 CDK10 NFATC3 DIRAS1 TFEB LRPPRC RGS5 FBXL19 ZNF100 ACSS2 RNASEH2A SDHC DLC1 ZNF346 MRM2 TNFSF9 INCENP SLC12A6 TALDO1 KHK KANSL2 PPM1E HSPA8 MTSS2 MAPK8IP3 TCAF1 THG1L UQCC2 CAPRIN1 PICALM CTDSP2 BBS4 CCDC61 EEF1A1 NCKAP1L UBA6 NCAPH ZNF426 CFHR4 SMUG1 POP5 ARID3A CRLF3 TARS1 SNRPG COQ2 FAM135A SLC37A3 BCL9L KLHDC10 PDE4A CBFA2T3 RBM39 DDX46 TRPM4 CRTC2 ZNF180 YPEL5 RECQL4 ZFP36L2 HLCS TRIM58 RNH1 PTPN7 IPO7 PHF10 MIER2 C17orf67 UBE2J1 FCGR2A SLC43A1 GBA3 ANKMY2 ABL2 TNNT1 SANBR CNNM3 GZMM BCAT2 IL1R1 GABPB2 CMPK1 RPRD2 TGS1 METTL1 DPH5 CYP4V2 OSBPL5 RFC5 BOLA3 CDC23 ITPKA ANAPC7 NARS2 SYDE2 EMC8 EIF1AD DNHD1 BICRAL ARNT LTBP1 MMP15 IL15RA MR1 ADD1 XYLT2 SLC39A14 DLD RNF144A RABL6 FAM114A2 PLCG1 DCAF8 ZNF746 PPIL1 SNX19 TNFAIP8 LMNB2 GCN1 FDFT1 ZNF579 ATP8B3 SYNRG MRPS21 SUGP2 MTR COQ9 CD59 LIAS HNRNPA2B1 ZDHHC2 MAP1B TDG EIF2D PHF20L1 ZNF468 ZNF77 REPS1 NRF1 GNAS RASSF5 BCAN AFF4 WDR43 PPARGC1B HELQ PABPC1L AMMECR1L TMEM131L ZNF517 ZNF66 USP15 KPNB1 CISD3 ATG4C ILK VAPB CHAF1A GLUL STX16 GRAMD1A XAB2 SSBP4 GAN THUMPD2 USP45 FKBP11 AAGAB SUPT7L SND1 DEAF1 TRMT44 ANKRD11 SMC6 KNL1 SDHAF4 ALKBH8 ABCF2 BCKDHB PTPN18 UBE2K TBX18 HNRNPH1 ZNF200 ABHD2 MASTL DCAF4L2 ZNF396 UGGT1 MICALL2 UBR3 PDS5A PSMD9 NCAM2 ARHGAP45 RNF182 CSRNP2 IFRD1 SSC5D DDX11 FGFR4 CD46 LMNB1 SLC39A13 BTN3A2 FBXO41 PRKCB BRD7 TRA2A FKRP VN1R1 NPLOC4 SNRPN MYO1D VPS41 GXYLT1 PRKD2 PMM2 RBM11 PHOSPHO2-KLHL23 MON2 VASP ZNF584 SNF8 RMND5B GCLC BLTP1 TOP1 CTBP1 FBXL5 NAT9 TIMM10B RNF111 ORMDL3 POLH CCDC47 FBXO46 POLG SLC35F5 CIAO2A FBH1 HMGXB3 FSTL3 CASP8AP2 TCFL5 CIB1 WSCD2 PIK3C2A ASB13 CHCHD3 RCSD1 GADD45B SMARCE1 RBM47 AHCTF1 CHFR COX20 SLC25A37 BLVRB BCKDK TMEM144 PDE5A GLO1 ABCC1 ZCCHC14 MYO6 STAT2 DNM1L ARHGEF12 NDUFS7 NUP214 CRPPA MED16 ZNF678 CHD1L MLXIP CORO1C ABHD17A MRPL23 SART3 ACADM TMEM18 ZNF493 FEZ2 TMEM222 TATDN3 FBXL18 MLXIPL SUCLG1 PIGG EBLN1 SRGAP2 NCAPG2 EDARADD CCP110 MON1B AP3M2 SRP9 SIRT3 KLF11 PDLIM7 FURIN STX6 B4GALNT4 UQCRC2 MVK DENND4B CHD2 NAA25 MAPRE2 ZNF184 TRPT1 NEU3 SERINC5 SH3GLB1 ZNF276 ZNF429 GRK6 ADGRE2 CFAP298 FUS TSEN54 MACROD1 RBM12B TRMT1 PCP2 CYBA NUCB2 BCL10 CPNE1 EPS8L2 CEP192 MTCH1 AK4 FBXL17 RABIF TMEM161A IMMP1L ZNF785 SYPL1 COQ8A MRPL9 FAH DDX18 ATP5ME TIMM44 POLR1A DTNBP1 DNTTIP1 HSPA4 TMEM167A WDR1 ALDH1A2 TCHP HMBS BIN3 ADAMTSL4 ANKRA2 DOT1L COG1 RPS9 MCM9 DTWD2 UBE2O RBPJ ZNF83 HELB YAE1 CPSF7 H3C4 MED24 ICE2 ZNF675 FANCL STX4 CRTC1 ELAVL1 POLR3G ALG6 PPP1R12B CAND1 TACC1 UBE3C ADPGK NAGPA GNPAT GSPT1 ANKRD13B ERMAP ZNF324B LETMD1 ABCA3 ZNF577 HINFP TMEM181 DBNL EFCAB13 NUP54 MAPKBP1 ROGDI PRR12 DENND5A DCUN1D5 TMEM165 ATF3 C2CD2L JARID2 ELL2 SYMPK DNAJC4 STAM PSMD13 DGKQ SCARB1 NUF2 ISCU ANKRD17 ARAP3 RPS15A RAB11FIP3 TMEM218 SETDB1 EIF4G2 ABL1 MS4A3 RMND5A ANAPC10 CDC34 ARL4A PUS7 ACBD4 CDYL SAFB2 YY1AP1 SMAD6 PTOV1 ECM1 KLC3 PREP WDR26 TMEM41B TTI1 DCAKD NAT10 GDPD5 MFGE8 INTS10 SRSF11 ABCB8 PIEZO1 CALM3 IL12RB2 GNA12 ZBTB7B TACC3 RIOK1 TOR1AIP2 RAB11FIP4 ARAP1 NFIX SRPK2 CHEK1 AP2M1 APAF1 ZNF638 CTSS CREG1 PCBP2 DIMT1 MPP3 OSBPL7 USP48 ZNF93 PLCB3 INSIG1 NELFCD REV3L TMPO DCAF16 SLC25A44 SLC39A1 ZNF248 RSF1 SOAT1 CENPA HDAC7 PLAGL2 ZNF106 ITSN2 TNFRSF10B ANKLE2 SNRPE SORBS3 PGM2L1 GAK ELP2 PAQR8 PLXNC1 UAP1 OGFR TMEM129 SEH1L EXOC3 ARMC2 PRCC CYB5B SHARPIN RABGAP1L PLTP BAHCC1 EPHX2 RNPS1 ZNF91 KATNB1 LIN54 CDC14A IFT140 BUB1 STRN4 PTPRH BMP2K LSR ASB8 GDAP1 NCOR2 ZNF507 GRB10 ATG5 WDR91 CAPN15 ARF3 ZNF596 STIM1 SYBU LMBR1L RAD51C YTHDF1 UBA2 JMJD6 FAAP100 TATDN1 ASTN1 ERCC3 DHX38 IRAK4 MIGA1 LDLR FBRSL1 CEP350 CNOT2 TARBP1 FAAP24 MCAM RASSF3 GALNT5 FARS2 DCTN5 PNPLA6 CPSF6 ACTG1 CHTF18 DCUN1D4 QRSL1 SRSF8 EHD1 DCLRE1C THADA LMAN2L EPN1 IMPDH1 RPL27A RPS6KB2 NAA38 BANP PRRC1 AP2B1 STRADA AMOTL1 RPP40 ZNF385A MTG2 SHROOM1 USP49 CPEB4 BNIP3L RFC1 AFF1 ZNF512 TMED3 DNMT1 PDE8A GTF3C2 AVL9 DHTKD1 KDM7A POC5 KDM3B RANBP9 PPP1R3B CA8 SCARB2 ZNF320 CSTF3 SLC26A2 ATP2A2 NEK2 CEP83 B4GALT5 GAB2 PSMB2 MTHFSD PCSK9 ICA1 MSH2 SRP19 CKS1B STAMBP LEPR NDUFS4 MAN2B1 WDR45B NUDT19 KCNH2 TEAD2 ZNF215 UCK2 ZNF761 CERS5 RIC8A CCNB1 NEIL2 NECTIN2 OR10D3 CENPH LONRF2 USP34 PSMC3IP RPS5 MTNAP1 CSNK1G1 XRCC2 ACOT13 CERT1 MAN2A1 LENG8 RPTOR PLEKHG2 SPARC FAM20B ADAMTS3 SDHAF2 KLHL12 TYRO3 MPV17 LASP1 ACACA SPCS3 MAN1A1 IRF3 NCK2 ANAPC4 ZGPAT MSH6 SPATA9 CD83 IMMP2L EXTL2 CBLL1 DHX35 SUOX NQO2 TNRC6A C1orf35 KIF13A ARID4B MNS1 LIN9 AP1G1 PTER ZNF714 TMEM64 CCDC57 MAPK14 ANO6 ARMC6 HNRNPDL BANF1 CYFIP1 SENP6 CMTR1 ZNF253 AIMP1 NSMAF ACTR5 MRPL42 MEF2A ZNF623 GABRG1 DNAAF10 PCMTD2 RNF26 RPS28 DESI2 R3HDM4 LCORL R3HDM2 CORO6 USP35 FDXR ST8SIA6 WWP2 GP6 MEN1 ATG4D BABAM1 NAV1 MAT2B PPP1R16B SLC7A5 EEF1D UBTF SNRNP200 ENTPD4 FOXK2 ITGB3BP SLC19A2 EPHX1 THOP1 CARS1 ZCCHC8 GLB1L2 ANLN SACK1D HNRNPA1 WEE1 PLEKHB2 MTMR7 TMEM63A GINS4 NT5DC4 MRPS23 SELENOI OTUD6B DDX54 AGAP3 ZC3H3 CLPTM1 HYCC1 BTG3 ZNF266 MSI2 CRY1 STC2 LACTB THEM6 TNPO2 MED21 ASXL1 GAREM2 PFKP ALMS1 DPP9 CEP104 ZBTB44 UNC5CL DCXR CRTC3 ZNF251 METTL23 INTU MYO9A RAVER1 APLF MLX RFWD3 FAXDC2 CACTIN RBM28 TPM1 MFSD12 NCR3LG1 CR1L CTSC SLC1A5 TMED5 PYCR3 BRIP1 ARV1 LYPLAL1 FSCN1 TCOF1 USP33 JRK ANK1 PKP3 MBOAT7 ZNF207 TAF15 RMDN3 ZNF600 CMBL SH2D2A PTK2B NR2F2 OBSCN NXF1 GTSF1 ZUP1 DCP2 NDUFB7 FYRD1 IL40 SYCP2L KRAS ITPR3 MRPL55 ATXN1L PFKFB2 WWC2 ZNHIT6 WDR19 MYSM1 NPRL3 EXTL3 ZFP1 KEL POLM HNRNPM GTF2F1 CBX5 ZNF324 CMIP DYNC2I1 CRADD MLYCD SNX1 NCOA3 ZNF681 OGFOD1 SLC25A22 HIVEP1 HAUS2 GGPS1 ICAM1 CTTN TIMM13 DDX6 L3MBTL3 PHLDB3 PCNT ERO1B OAF ZYX MED29 RHOBTB3 H2AX C1GALT1 SECISBP2L TSNARE1 MCUR1 COQ5 SMYD2 ACOX3 ZBED5 KLHL42 LEMD2 POLR3K DHODH FASN RTN4IP1 SH3BP2 PANX1 CCDC18 PSD4 RBBP6 WASHC4 OCIAD1 PCSK7 LAPTM4B KIAA1328 ECI1 LRP12 AGBL3 CIB2 ITCH NDUFA5 CCDC86 NDUFAF7 HOMER1 GPR158 H2AC6 POLR2G ZFC3H1 LSM4 INTS7 POT1 ZFTRAF1 EEF1A2 DIDO1 ERCC4 GMEB2 TFB2M CAPN2 RNF166 APC SDAD1 KIAA1191 HOXB3 HSP90B1 ZNF710 TNFRSF8 FOXK1 KLK1 F12 CDT1 CERS2 ZCCHC17 DUSP12 TGFBRAP1 CWC15 PLEKHO2 NRBP1 NSD1 TTC13 MANBAL VEGFB ZNF518B PABPC4 ERAP1 PHF21A SPTA1 BKGD MTHFR MTREX ZNF333 SLC38A12 SNX8 CEP57 ACTR3 TCERG1 CCND1 ANKRD42 FOXN2 PRKCA EIF4H LMAN2 FAM89A CLTC LMO2 CCT7 RBIS ANKRD55 EXOC4 RASA1 ZNF646 NCAPD3 HSD3B7 HERC1 PIGT ERCC2 FBXO27 CHD1 MDN1 DSTYK PAICS RPSA2 GLIPR1 NEBL ZNF160 LARP7 NRIP1 KLHL5 IDUA SIN3B GRWD1 ARSB ATG12 ANXA6 SIDT2 COMMD10 COP1 PLK1 SLFN13 NBPF1 SQSTM1 HACL2 RTCA RALY RPP38 ETFB NIBAN1 HDAC5 PLD3 RAB3IL1 GYS1 SCRIB ELL ESCO2 SLC20A2 ATP5F1B PBK AGO2 PTGES3 GYPC LTO1 ANTXR2 PUS7L PANK3 MRPS10 PRG2 MRPS34 MAP3K4 SCAND1 GART VSIG10L TMC7 CPNE3 ZNF626 CTSB HHAT PI4K2B LUC7L BCL2L11 CDC42BPG ACTN4 IGHMBP2 CCDC90B CHST10 CEP135 MXD3 RNF146 POLK RAB27A GFPT1 PGAP2 SNRNP35 TMEM183A FUBP1 PGS1 OXR1 BSG ZNF292 TMPRSS4 RAB26 CCDC8 PTGER3 CEP85 MRPL24 HNRNPD SLC4A2 PTRH2 ASF1B CHLSN TOR1AIP1 ABRAXAS1 MTRES1 SETD6 CCT2 LAMA5 TREML2 ZNF440 HS1BP3 BRAT1 FERMT3 QTGAL CTSZ STRIP2 PPP1R12C LY6E PCM1 FANCI TMC6 SCAF11 THEM4 STK11 HSPA14 LRRC8B CFD DRC8 ZSCAN2 CFAP68 POLE CCDC137 SLC20A1 HELZ KAT8 MAP3K8 USP10
